Paper: PMC8021191 (part 6 of 6)
Source: Rummagene, which extracts columns of genes from supplementary tables. Genes are given as human symbols even where the study used another organism, and not in the table's order.

Column: pone.0249558.s006.xlsx-Gene_sets-INHA_DOWN_ENG_UP
Genes (369): ABCB1, ABCG2, ABI3, ADAMTS12, ADAP2, ADCY9, ADGRE2, ADGRF5, ADGRL4, ADORA2A, ADORA3, ADRB2, AFAP1, ALOX5AP, ANTXR2, AOAH, APBB1IP, APOLD1, ARHGAP15, ARHGAP25, ARHGAP30, ARHGAP9, ARHGDIB, ARHGEF6, ARL11, ARL15, ARSB, ASB2, AVPR1A, BNC2, BST1, BTK, C1QB, C3AR1, C5AR1, CALCRL, CAMK4, CARD6, CASS4, CCDC69, CCDC80, CCL19, CCL2, CCL22, CCR1, CD14, CD163, CD180, CD1C, CD1D, CD247, CD27, CD28, CD300A, CD300LF, CD36, CD37, CD3E, CD4, CD40, CD40LG, CD48, CD52, CD53, CD6, CD68, CD7, CD74, CD79B, CD86, CEBPE, CERKL, CETP, CH25H, CIITA, CILP, CLEC10A, CLEC2B, CLEC4A, CLEC9A, CLMP, CMKLR1, COL8A1, CORO1A, CPA3, CPED1, CRHBP, CRYBB1, CSF1, CSF1R, CST7, CX3CR1, CXCR3, CYBB, CYP4F22, CYRIA, CYSLTR1, CYSLTR2, CYTH4, CYTIP, DAB2, DCANP1, DDR2, DNASE1L3, DOCK10, DOCK2, DOCK8, DOK2, DPEP2, DPT, DYNLT5, DYSF, EBI3, EDIL3, EDNRA, EFNB1, EGR2, EHD1, EHD4, ELK3, EMP1, EMP3, EPB41L3, ESR1, ETS1, EVI2A, EVI2B, FAM78A, FAT4, FCER1A, FCER1G, FCGR2A, FCGR2B, FCGR2C, FCGR3A, FCMR, FCN1, FCRL6, FERMT3, FGL2, FGR, FIBIN, FLI1, FLT3, FLT3LG, FMO2, FPR1, FPR3, FRMD6, FUT7, G0S2, GAL3ST4, GAPT, GIMAP4, GIMAP6, GIMAP7, GIMAP8, GIT2, GLIPR1, GMFG, GNA14, GNG2, GNGT2, GPC6, GPR183, GPR34, GPR65, GPR68, GSN, GYPC, GZMK, GZMM, HAVCR2, HBEGF, HCK, HCLS1, HCST, HLA-DMA, HMOX1, HRH2, HS3ST3A1, HSD11B1, HTR7, IKZF1, IL10, IL10RA, IL12RB1, IL16, IL21R, IL2RB, IL7R, INHBA, IRAG2, ITGA1, ITGA4, ITGAL, ITGAM, ITGAX, ITGB2, ITGB3, ITM2A, ITPRIP, JAK1, JDP2, KCNA3, KCNMA1, KCNN3, KCTD12, KDR, KLF9, KLRB1, LAIR1, LAPTM5, LCP2, LDLRAD4, LHFPL2, LILRA1, LILRA4, LILRA5, LILRB1, LILRB2, LILRB3, LILRB4, LPXN, LRRC25, LRRC55, LRRC8C, LSP1, LST1, LXN, LY86, LY9, LY96, MARCHF2, MATK, MEF2C, MEFV, MEOX1, MNDA, MPEG1, MS4A7, MSN, MSR1, MYO1F, NCF2, NCF4, NCKAP1L, NFAM1, NFATC1, NID2, NKG7, NLGN4X, NLRC4, NME8, NOX4, NRP1, NRROS, OMD, OSCAR, P2RY12, P2RY13, P2RY14, P2RY6, PDCD1LG2, PDE1A, PDE5A, PIK3CG, PIK3R5, PILRA, PIP4K2A, PLD4, PLEK, PLEKHO2, PLSCR4, PPP1R12B, PRAM1, PRF1, PRKCB, PRKG1, PRRX1, PSTPIP1, PTGER3, PTGS1, PTPN7, PTPRC, PTPRCAP, RAB31, RAB33A, RAB3IL1, RASGRP3, RASGRP4, RCAN1, RCBTB2, RGL1, RGS18, RGS9, RHOG, RNASE6, RRAD, S1PR4, SAMD3, SAMSN1, SASH3, SCIMP, SELPLG, SH2B3, SIGLEC10, SIGLEC14, SIGLEC5, SIRPB2, SIT1, SLAMF1, SLAMF6, SLC10A6, SLC15A3, SLC37A2, SLC7A7, SLC8A1, SLC9A9, SLCO2B1, SMAP2, SNX20, SPI1, SPN, SPRED1, SRGN, ST8SIA4, STAT5A, STAT5B, STEAP4, STOM, STX11, SULF1, SUSD6, TBC1D10C, TBXAS1, TESPA1, TFPI, TGFBI, TGFBR2, THBS1, THEMIS2, TIMP4, TIPE2, TIPE3, TLL1, TLR4, TM4SF18, TMEM109, TMEM200A, TMEM86A, TNFRSF1B, TNFRSF8, TNFSF8, TNN, TPSAB1, TRAF3IP3, TREM2, UNC5C, VAMP5, VAT1L, VAV1, VCAM1, VSIG4, WBP1L, WIPF1, WSCD2, ZFP36, ZNF831

Column: pone.0249558.s006.xlsx-Gene_sets-INHA_UP_ENG_DOWN
Genes (172): AADAT, ABCC2, ACBD7, ACVR2B, ACYP1, ADAT2, ADGRA3, AFMID, AGBL5, AHI1, ANKZF1, ANP32A, ARHGEF39, ATAD2B, ATAT1, ATOH7, ATP6V1C2, BEST3, BRD8, CAGE1, CBFA2T2, CCDC14, CCDC150, CCDC77, CCNL1, CDCA3, CEP83, CEP95, CFAP36, CHTOP, CREB3L4, CREBZF, CYP2R1, DBF4B, DDX55, DNMT3B, DTNB, DUSP12, DZANK1, E2F1, EME1, ERCC3, ETAA1, FAM161A, FAM76B, FBXO16, FBXO43, FBXW9, GDF9, GPATCH1, GPT2, GTF3C5, GTPBP3, HCN3, HDDC3, HES6, HGFAC, HMGB3, HNRNPA1L2, HNRNPH1, HPS4, IDI2, IFT80, IL17RB, ILKAP, INHBC, INTU, IQCC, KCNJ14, KIF3A, LIG1, LPAR2, LYSMD1, MAT2A, METAP1D, METTL6, MFF, MGME1, MKS1, MLF2, MPHOSPH10, MSH5, MSL1, MSTO1, MTERF2, NAPB, NAT9, NDUFAF7, NECAB3, NOP2, NOP56, NOP58, NR2C1, NSUN6, OGT, OSBP2, OSER1, PAN2, PFDN4, PLD6, PLEKHA5, PNN, POLG2, POLR3E, PPME1, PPP1R27, PRDM12, PRH1, PRPF3, PSMC3IP, PSRC1, RAD51C, RBM17, RBM25, RBM39, RCCD1, RCOR3, RNFT2, RPAIN, RSRC2, RTKN2, RWDD3, SAMD10, SAXO6, SETD4, SETD6, SETDB1, SLC4A5, SMARCD1, SMUG1, SNRNP48, SPATS2, SPDYA, SPIN3, SRSF11, SRSF6, SUGP2, SUPT7L, SYNE4, TAF11, TARBP1, TARBP2, TBC1D7, TERT, THOC1, THUMPD2, TICRR, TIGD1, TMEM17, TRAIP, TRIB3, TRIM27, TROAP, TTLL13, TYW5, UPF3B, UQCC1, WDR33, WDR5B, WDR73, YTHDC1, ZBED8, ZFP62, ZMYM3, ZNF232, ZNF251, ZNF572, ZNF620, ZNF7, ZNF749, ZRANB2, ZSCAN16

Column: pone.0249558.s006.xlsx-Gene_sets-INHA_UP_ENG_UP
Genes (174): ABCB4, ABCG4, ACKR3, ADAM23, ADAMTS14, ADARB1, AGPAT4, ANGPT4, ARAP3, ARHGAP4, ARHGEF1, ARHGEF17, ARHGEF25, ATOH8, ATP1B2, AZIN2, BACE1, BEGAIN, C1QTNF4, C1QTNF6, CACNA1H, CC2D2B, CCDC102A, CCDC184, CCM2L, CEP112, CLEC11A, CLEC4F, CMTM5, CRLF1, CRMP1, CSPG4, CSRP1, CYB5R3, CYP46A1, DES, DLG4, DLL1, DOK6, DZIP1L, EBF4, EGFL7, EVL, EXOC3L1, EXTL1, F10, FAM219A, FAM228A, FAM43B, FES, FGF18, FHOD1, FLT4, FSCN1, FZD2, GALNT16, GPR162, GPR20, GPRASP1, HOXD9, HRC, IGDCC4, IHO1, ITGA10, ITGA7, ITIH3, JAG2, JPH2, KCNA5, KCNC4, KCTD17, KIFC3, KLHDC8A, KLHL30, LAMB2, LAMC3, LCAT, LDLRAD2, LGI4, LIMS2, LINGO1, MAGEL2, MAP3K12, MAP6, MAPK11, MFAP2, MMP17, MMP23B, MPRIP, MSX1, MYOZ3, NAP1L3, NAV1, NDN, NES, NFATC4, NKD2, NLGN2, NOG, NOTCH4, NRGN, NRIP2, P3H1, PCDHB15, PCDHB4, PEAR1, PGF, PKIG, PKN3, PLEKHG2, PPM1F, PPP1R12C, PPP1R9B, PRCD, PRR29, PRRT1, PRSS35, PRX, PTCH2, PTGER1, PTH1R, PTPRM, RADIL, RASL10A, RHOBTB2, RNF166, SAMD11, SAMD14, SCARA3, SCARF2, SEMA3F, SEMA4C, SEMA6C, SEMA7A, SH3PXD2A, SH3RF3, SH3TC1, SLC12A5, SLC39A13, SLC45A1, SLC8A3, SLCO1C1, SLIT3, SMAD6, SMARCD3, SNED1, SNPH, SORBS3, STMN2, SYN1, SYN3, SYNC, TBKBP1, TBX2, TCF7L1, TDRD10, TMCC2, TMEM121, TMEM132E, TMEM184B, TMEM59L, TNS2, UBTD1, USHBP1, VASH1, VTN, WFDC1, WNT9B, WSCD1, WTIP, WWC3, ZBTB47, ZNF362, ZNF467

Column: pone.0249558.s006.xlsx-Gene_sets-TGFBR3_DOWN_ENG_DOWN
Genes (887): AACS, AAGAB, ABCF2, ABRACL, ACAT2, ACOT13, ACP1, ACTL6A, ACTL8, ACTR3B, ADI1, ADK, ADSL, AFMID, AGK, AHCY, AHSA1, AIMP1, AIMP2, AK2, ALG8, ALKBH2, ALYREF, AMZ2, ANAPC10, ANAPC7, ANP32B, AP1M2, APEX1, APH1A, APOO, ARFIP2, ARHGAP11A, ARHGEF39, ARPC1A, ASF1B, ASNS, ATIC, ATP6V1C2, ATP6V1E2, ATPAF1, AUNIP, AURKA, AURKB, BCCIP, BDH1, BET1, BIRC5, BLM, BLOC1S2, BNIP1, BOLA3, BRI3BP, BRIX1, BUB1B, BUB3, BUD31, BYSL, BZW2, CACYBP, CAGE1, CALM2, CASP6, CBLC, CBS, CCDC34, CCDC43, CCDC51, CCDC59, CCNA2, CCNB1, CCNB2, CCNE1, CCNE2, CCNF, CCNK, CCNP, CCT2, CCT4, CCT5, CCT6A, CCT7, CDC123, CDC20, CDC25A, CDC25C, CDC45, CDC6, CDCA3, CDCA4, CDCA5, CDCA8, CDK1, CDK16, CDKN3, CENPA, CENPE, CENPH, CENPI, CENPK, CENPL, CENPM, CENPN, CENPO, CENPU, CENPW, CEP55, CEP72, CFAP20, CHAF1A, CHAF1B, CHCHD1, CHCHD2, CHCHD3, CHCHD4, CHCHD7, CHEK1, CHEK2, CHMP5, CHRNA5, CHTOP, CIAO1, CIAPIN1, CISD1, CKAP2L, CKMT1A, CKMT1B, CKS2, CLDN7, CLNS1A, CLP1, CLPB, CMC1, CMC2, CMSS1, CNIH4, CNOT10, COA1, COA4, COA5, COPS3, COPS5, COPZ1, COQ2, COQ5, COQ9, CORO2A, COX10, COX18, COX5A, COX6B1, COX6C, COX7A2, COX7B, CPSF3, CPSF4, CRB3, CRLS1, CS, CSE1L, CSTF2, CSTF3, CTSV, CWC15, CWF19L1, CYB5B, CYC1, CYCS, CYRIB, DAP3, DBF4, DBF4B, DBI, DBNDD1, DCAF13, DCTPP1, DCUN1D5, DDT, DDX23, DDX28, DDX47, DECR1, DEPDC1, DHRS11, DIABLO, DKC1, DLGAP5, DNA2, DNAAF5, DNAJA3, DNAJC19, DNAJC2, DPCD, DPH2, DPM1, DPP3, DRG1, DSCC1, DSN1, DTD1, DTNB, DUS4L, DUSP12, DYNLT2B, E2F1, E2F2, E2F5, E2F8, EBNA1BP2, ECE2, ECT2, EED, EEF1E1, EFCAB11, EFTUD2, EIF2AK1, EIF2B1, EIF2B5, EIF2S2, EIF3H, EIF4A1, EIF4A3, EIF4E, EIF4G1, EIF6, ELAVL1, ELL3, ELMO3, ELOVL6, EMC8, EME1, EMG1, ENOPH1, ENSA, ENTPD6, ENY2, EPCAM, EPN3, ERAL1, ERCC6L, ERGIC3, ERH, ESCO2, ESPL1, ESRP1, ETFA, EXO1, EXOSC2, EXOSC3, EXOSC5, EXOSC8, EXOSC9, EZH2, F12, FA2H, FAM162A, FAM24B, FANCD2, FANCF, FANCG, FANCI, FARSB, FASN, FASTKD1, FASTKD3, FBXO43, FBXO5, FBXW9, FEN1, FH, FKBP4, FLAD1, FOXA1, FUCA2, GAPDH, GAR1, GCSH, GEMIN2, GEMIN6, GHITM, GINS1, GINS2, GINS4, GLRX2, GMNN, GMPS, GNL2, GNL3, GNPNAT1, GOLT1A, GOLT1B, GOT1, GOT2, GPI, GPN1, GPN3, GPT2, GRPEL1, GRSF1, GSKIP, GSS, GTF2A2, GTF2E1, GTF2E2, GTF2F2, GTF3A, GTF3C5, GTPBP3, GTSE1, H2AC25, H2AZ1, H3C12, HACL1, HADH, HARBI1, HAUS5, HAX1, HDDC2, HDDC3, HDGF, HEATR3, HEBP2, HES6, HINT1, HJURP, HMBS, HMGA1, HMGB2, HMGB3, HMGN1, HMMR, HNRNPC, HPRT1, HSBP1, HSPA1B, HSPA4, HSPD1, HTATIP2, HYLS1, IARS1, IFRD1, IGSF9, ILF2, ILKAP, IMMP1L, IMMT, INTS7, IQGAP3, ITGB3BP, JAGN1, KCMF1, KDF1, KIF11, KIF15, KIF18B, KIF20A, KIF22, KIF23, KIF2C, KIFC1, KLK15, KNOP1, KNSTRN, KRTCAP3, LACTB2, LAMTOR5, LBHD1, LDHA, LIG1, LLGL2, LLPH, LMNB1, LRP8, LRR1, LRRC59, LSM1, LSM12, LSM2, LSM4, LSM5, LSM8, LSR, LYAR, LYSET, MACROH2A1, MAD2L1, MAD2L1BP, MAGOHB, MAL2, MAPK13, MAPKAPK5, MARS2, MAST1, MCM2, MCM4, MCM7, MCTS1, MDH1, MDH2, MED19, MELK, METTL1, METTL23, METTL2A, METTL5, METTL6, MFSD2B, MGST1, MIEN1, MIS18A, MITD1, MIX23, MKI67, MKS1, MLF2, MND1, MOCOS, MORF4L2, MPC2, MPHOSPH6, MPLKIP, MRPL1, MRPL13, MRPL15, MRPL21, MRPL22, MRPL3, MRPL30, MRPL33, MRPL35, MRPL36, MRPL37, MRPL39, MRPL4, MRPL42, MRPL44, MRPL47, MRPL48, MRPL49, MRPL51, MRPL9, MRPS10, MRPS12, MRPS14, MRPS16, MRPS17, MRPS18C, MRPS22, MRPS23, MRPS28, MRPS35, MRPS5, MRPS7, MRPS9, MRRF, MRTO4, MSMO1, MSTO1, MTCH2, MTFR1, MTFR2, MTHFD2, MTX2, MYBL2, MYCBP, MYO19, NAA20, NABP2, NAE1, NARF, NAT9, NCAPG, NCAPG2, NCBP2, NDC80, NDUFA12, NDUFAB1, NDUFAF4, NDUFAF5, NDUFB3, NDUFB6, NDUFB9, NDUFS2, NDUFS3, NDUFV2, NECAB3, NEIL3, NEK2, NELFCD, NFS1, NHP2, NHSL3, NIP7, NIPA2, NIPSNAP1, NIT2, NLE1, NOA1, NOL10, NOL11, NOL6, NOP16, NOP2, NOP56, NQO1, NR2C2AP, NSDHL, NSMCE2, NSUN5, NTAQ1, NTPCR, NUDCD2, NUDT19, NUDT5, NUF2, NUP37, NUP85, NUP88, NUP93, NUTF2, OCIAD2, OIP5, ONECUT2, ORC1, ORC5, ORC6, ORMDL2, OSER1, OTUB2, OVOL1, OXNAD1, OXSM, PA2G4, PAFAH1B3, PAK6, PARP2, PARPBP, PBK, PCBD1, PCCB, PCGF1, PCNA, PCYT2, PDCD10, PDCD2, PDCD2L, PDCD5, PDCL3, PDHA1, PDHX, PDSS1, PFDN2, PFDN4, PFDN6, PGAM5, PGAP2, PGD, PGK1, PHB1, PHB2, PHF5A, PIGU, PIGW, PIP5K1A, PKP3, PLEKHB2, PLGRKT, PLK1, POC1A, PODXL2, POLA2, POLB, POLD2, POLDIP2, POLE2, POLE3, POLG2, POLQ, POLR1C, POLR2G, POLR2H, POLR2K, POLR3K, POMP, POP4, PPA1, PPCS, PPIA, PPID, PPIF, PPIH, PPIL1, PPM1G, PPME1, PRC1, PRDM12, PRDX1, PRDX2, PRDX6, PRIM2, PRR15L, PSAT1, PSMA1, PSMA2, PSMA3, PSMA4, PSMA5, PSMB2, PSMC2, PSMC3IP, PSMC4, PSMD10, PSMD11, PSMD12, PSMD14, PSMD2, PSMD3, PSMD7, PSMD8, PSME3, PSMG1, PSPC1, PSRC1, PSTK, PTCD3, PTDSS1, PTGES3, PTPMT1, PTPN2, PTRH2, PTS, PTTG1, PUF60, PXMP2, PYCR1, PYGO2, RAB25, RABIF, RAC3, RAD23B, RAD51, RAD51AP1, RAD51C, RAD54L, RAE1, RAN, RANBP1, RCCD1, RDM1, RFC2, RFC3, RFC4, RFC5, RHEB, RHNO1, RIPK2, RITA1, RMI1, RMI2, RNASEH2A, RNF34, RNFT2, RNPS1, RPA3, RPAIN, RPIA, RPL22L1, RPL26L1, RPL30, RPL39, RPLP0, RPN1, RPN2, RPP38, RPP40, RPS7, RRM2, RRP12, RTN4IP1, RUMY1, RUMY2, RUVBL1, SAAL1, SAMD10, SAPCD2, SCO1, SCOC, SDHAF3, SDHAF4, SEC61G, SETD6, SF3B6, SFT2D1, SFXN1, SFXN4, SHCBP1, SHMT2, SIGMAR1, SIRT5, SKA1, SKIC8, SLC25A10, SLC25A3, SLC25A33, SLC25A39, SLC25A5, SLC29A2, SLC35A2, SLC35B1, SLC4A5, SLC50A1, SLC5A6, SMARCD2, SMG5, SMIM20, SMS, SMUG1, SMYD5, SND1, SNRNP27, SNRPB, SNRPB2, SNRPC, SNRPD1, SNRPD2, SNRPD3, SNRPE, SNRPF, SNRPG, SNUPN, SPAG5, SPC24, SPC25, SRP9, SRPRB, SRSF2, SRSF9, SRXN1, SS18L2, SSBP1, SSRP1, STAMBP, STIL, STIP1, STK39, STMN1, STOML2, STRAP, SUCLG1, SUMO1, SUMO2, SUPV3L1, SUV39H2, SYNE4, TACO1, TARBP2, TARS2, TATDN1, TBC1D31, TBC1D7, TCP1, TDRKH, TEFM, TERT, TEX19, TEX30, TFB1M, TFB2M, TFG, THOC3, THUMPD3, TICRR, TIGD3, TIMCC, TIMELESS, TIMM17A, TIMM21, TIMM50, TIMM9, TIMMDC1, TK1, TLCD1, TMA16, TMEM106C, TMEM126A, TMEM126B, TMEM147, TMEM14B, TMEM14C, TMEM165, TMEM177, TMEM186, TMEM41A, TMEM52, TMEM60, TMEM62, TMEM69, TMEM70, TMX2, TOMM22, TOMM34, TOMM40, TOMM6, TONSL, TOP2A, TPD52, TPRKB, TRAF4, TRAIP, TRIB3, TRIM27, TRIP13, TRMT10C, TROAP, TSACC, TSEN54, TSFM, TSG101, TTC9C, TTK, TTLL12, TUBG1, TWF1, TXN, TXNDC17, TXNDC9, TXNL1, TXNL4A, UBAC2, UBE2C, UBE2N, UBE2T, UBE2V2, UBL4A, UCHL3, UCK2, UNC50, UNG, UQCC1, UQCC2, UQCRB, UQCRC2, UQCRFS1, UQCRH, UQCRHL, USP39, USP5, UTP14A, UTP18, UTP6, VAPB, VBP1, VCF1, VDAC1, VDAC2, VDAC3, VMA12, VPS25, VPS29, VPS45, VPS72, VRK1, WDR45B, WDR53, WDR62, WDR74, WDR77, WSB2, YARS2, YDJC, YEATS4, YRDC, YTHDF1, YWHAQ, ZC3H15, ZC3HC1, ZMYND19, ZNF138, ZNF207, ZNF695, ZNF706, ZNHIT3, ZP3, ZPR1, ZSCAN16, ZWILCH, ZWINT

Column: pone.0249558.s006.xlsx-Gene_sets-TGFBR3_UP_ENG_DOWN
Genes (53): AGL, ANKRD31, APPL1, ARID2, ASCC1, ATE1, BBS10, BTBD8, CEP97, CFAP97, CUL5, DCUN1D4, EFCAB7, FRS2, HEATR5B, HSPA4L, KCTD18, KCTD9, LZTFL1, MIA2, MTMR12, MXI1, PHIP, PKN2, PLEKHA1, PREPL, PTAR1, PTPN4, PUM1, PUM2, QSER1, RAVER2, RBBP9, RCAN3, SCAF11, SGK3, SLC5A3, SLK, SMC5, SP1, STRN, SWT1, TMEM237, TMTC3, TSLIG3B, TTC33, UFL1, USP6NL, WDR35, WDR48, ZBTB44, ZDHHC20, ZNF507

Column: pone.0249558.s006.xlsx-Gene_sets-TGFBR3_UP_ENG_UP
Genes (919): A2M, ABCA6, ABCA8, ABCA9, ABCB1, ABCC9, ABCG2, ABLIM3, ABTB1, ACKR1, ACKR3, ACSM5, ACTA2, ACTN1, ACVRL1, ADAM19, ADAM23, ADAMTS1, ADAMTS2, ADAMTS5, ADAMTS8, ADAMTS9, ADAMTSL1, ADAMTSL3, ADARB1, ADCY4, ADCY5, ADCY9, ADCYAP1, ADD1, ADGRA2, ADGRB3, ADGRD1, ADGRF5, ADGRL4, ADH1B, ADPRH, ADRA1A, ADRA1D, AEBP1, AFAP1, AFAP1L1, AFAP1L2, AGPAT4, AJAP1, AKT3, ALDH1A2, ALPL, AMPH, ANGPT1, ANGPT4, ANGPTL1, ANGPTL2, ANKRD65, ANO1, ANTXR2, ANXA6, AOAH, AOC3, AOX1, APBB1, APBB2, APLNR, APOLD1, ARAP3, ARHGAP10, ARHGAP15, ARHGAP20, ARHGAP23, ARHGAP24, ARHGAP25, ARHGAP31, ARHGAP6, ARHGEF15, ARHGEF17, ARHGEF25, ARHGEF40, ARHGEF6, ARL15, ARSB, ASB2, ASPA, ATOH8, ATP1B2, ATP8B2, AVPR1A, AVPR2, AXL, B3GNT9, BACE1, BGN, BHLHE22, BMP4, BMPER, BMX, BNC2, BOC, BTNL9, C1QTNF2, C1QTNF7, C7, CACNA1H, CADM3, CALCRL, CALHM2, CAMK1G, CAMK4, CARD6, CASP12, CASQ2, CASS4, CAV1, CBFA2T3, CBX7, CCDC102B, CCDC69, CCDC8, CCDC80, CCDC85A, CCL14, CCL16, CCL2, CCM2L, CCND2, CCR7, CD1C, CD1D, CD209, CD248, CD28, CD300LB, CD300LG, CD36, CD40LG, CD5, CD79B, CDC42EP3, CDH11, CDH13, CDH5, CDH6, CDK15, CEP112, CETP, CFP, CH25H, CHST1, CHST15, CHST7, CILP, CLDN11, CLDN5, CLEC10A, CLEC14A, CLEC1A, CLEC3B, CLEC4F, CLEC4G, CLEC9A, CLIC2, CLMP, CMA1, CMKLR1, CMTM5, CNN1, CNPY4, CNTN4, CNTNAP1, COL13A1, COL14A1, COL15A1, COL21A1, COL23A1, COL4A1, COL4A2, COL6A3, COL8A1, CORO2B, COX4I2, CPA3, CPAMD8, CPED1, CR1, CRHBP, CRISPLD2, CRMP1, CRTC3, CSDC2, CSF1R, CSPG4, CSRP1, CTSG, CX3CL1, CX3CR1, CXCL12, CYB5R3, CYBB, CYBRD1, CYRIA, CYS1, CYSLTR1, CYTL1, CYYR1, DAAM2, DAB2, DACT1, DACT3, DCLK2, DCN, DDR2, DENND2A, DENND5A, DES, DIO3, DKK2, DKK3, DLC1, DLL4, DNAJB5, DNASE1L3, DNM3, DOCK10, DOCK2, DOK6, DPYSL2, DPYSL3, DUSP1, DUSP6, DYNLT5, DYSF, EBF1, EBF3, ECM2, ECSCR, EDIL3, EDNRA, EDNRB, EFNB1, EGFLAM, EGR2, EGR3, EHD3, EHD4, ELK3, ELMO1, ELN, EMCN, EML1, EMP1, ENPEP, ENPP2, ENTPD1, EOGT, EPAS1, EPB41L3, EPHA3, ERG, ERVFRD-1, ESAM, ESR1, ETS1, EVI2A, EVI2B, EXOC3L2, F10, F13A1, F2R, F2RL2, FABP4, FAM107A, FAM110D, FAM124B, FAM131B, FAM13C, FAM228A, FAM43A, FAT4, FBLIM1, FBLN1, FBLN2, FBLN5, FBN1, FBXL7, FCER1A, FCHSD2, FCMR, FCN1, FERMT2, FEZ1, FGD5, FGF1, FGF10, FGF14, FGF18, FGF2, FGF7, FGFBP2, FGL2, FGR, FHL1, FHL5, FIBIN, FILIP1, FKBP7, FLI1, FLT1, FLT3, FLT4, FMNL3, FMO2, FNBP1, FOLR2, FOXF1, FOXF2, FOXI2, FRMD6, FRZB, FSTL1, FXYD1, FYN, GAB3, GALNT15, GAPT, GAS6, GAS7, GDF7, GEM, GFRA1, GFRA2, GGT5, GHR, GIMAP4, GIMAP6, GIMAP7, GIMAP8, GIT2, GJA4, GJA5, GJC1, GJC2, GLI1, GLI2, GLI3, GLIPR1, GLIS1, GLT8D2, GMFG, GNA14, GNAI2, GNAO1, GNG11, GNG2, GP5, GPC6, GPIHBP1, GPR146, GPR176, GPR20, GPR21, GPR34, GPR4, GPR65, GPR85, GPRASP1, GPX3, GRAP, GRAP2, GRIA1, GRIK3, GSN, GUCY1A2, GYPC, GYPE, HAAO, HAND2, HAS2, HBEGF, HDC, HECW2, HEG1, HEPH, HHEX, HIC1, HIGD1B, HLA-DOA, HLA-E, HRC, HRH1, HRH2, HS3ST3B1, HSPA12B, HSPB2, HSPB6, HSPB7, HSPG2, HTR2A, HTR2B, HTR7, HTRA1, HVCN1, ICAM2, ID3, IGF2, IGFBP4, IGFBP5, IGFBP6, IGFBP7, IKZF1, IL10RA, IL16, IL1R1, IL33, IL33R, IL34, IL3RA, IL7R, INMT, INPP5D, IQSEC1, IQSEC3, IRAG2, IRAK3, ISM1, ITGA1, ITGA10, ITGA4, ITGA5, ITGA7, ITGA8, ITGAM, ITGB3, ITIH5, ITM2A, ITPKB, ITPRIP, JAK1, JAM2, JAM3, JAZF1, JDP2, JPH2, JPH4, KCNA3, KCNA5, KCNAB1, KCNC4, KCNE4, KCNJ2, KCNJ8, KCNMA1, KCNMB1, KCNN3, KCNS2, KCTD10, KDR, KIAA1614, KIAA1755, KIF17, KIF26A, KL, KLF2, KLF9, KLHL33, KLHL4, KLRB1, L1TD1, LAMA2, LAMA4, LAMB2, LATS2, LAYN, LCN6, LDB2, LDB3, LDLRAD4, LEFTY2, LEPR, LGI2, LGI4, LHFPL2, LHX6, LILRA1, LILRB5, LIMS2, LIX1L, LMCD1, LMO2, LMOD1, LPAR4, LPAR6, LRCH2, LRFN5, LRP1, LRRC17, LRRC32, LRRC4B, LRRC4C, LRRC55, LRRC70, LRRC8C, LRRN3, LRRN4CL, LRRTM2, LSAMP, LTBP1, LTBP4, LXN, LYVE1, LZTS1, MAB21L1, MAF, MAMDC2, MAP1B, MAP3K12, MAP3K3, MARVELD1, MATN2, MCAM, MCC, MCTP1, MEF2A, MEF2C, MEF2D, MEIS1, MEOX1, MEOX2, MFAP4, MFNG, MGARP, MGAT3, MGP, MMP14, MMP2, MMP28, MMRN1, MMRN2, MN1, MNDA, MOB3C, MOXD1, MPEG1, MPRIP, MRC2, MRGPRF, MS4A7, MSN, MYADM, MYCT1, MYL3, MYL9, MYOC, MYOM1, MYOZ3, NALF1, NAP1L3, NDN, NDNF, NEGR1, NES, NEURL1B, NEXN, NFASC, NFATC1, NFATC4, NGFR, NHSL2, NID1, NID2, NKAPL, NLGN4X, NMUR1, NOD1, NOG, NOSTRIN, NOTCH4, NOVA2, NPR1, NR2F1, NR2F2, NRIP2, NRROS, NRXN2, NTRK2, NTRK3, NXPH3, OGN, OLFML1, OLFML2A, OMD, P2RX1, P2RY12, P2RY13, P2RY14, P2RY8, PABPC5, PALD1, PALM2AKAP2, PAMR1, PAPLN, PARM1, PCDH12, PCDH18, PCDHB15, PCDHB4, PDCD1LG2, PDE1B, PDE1C, PDE4B, PDE5A, PDE7B, PDGFB, PDGFD, PDGFRA, PDGFRB, PDLIM3, PDZRN4, PEAR1, PEG3, PGF, PGM5, PGR, PHKG1, PHLDB1, PI16, PID1, PIK3CG, PIP4K2A, PKD2, PKIG, PKNOX2, PLAC9, PLAT, PLCL1, PLCL2, PLCXD3, PLEKHG1, PLEKHO2, PLK2, PLN, PLSCR4, PLVAP, PLXDC1, PLXNA2, PLXND1, PMP22, PODN, PODXL, POPDC2, POU2F2, PPM1F, PPP1R12B, PPP1R16B, PRCD, PRDM1, PRELP, PREX2, PRG4, PRICKLE1, PRICKLE2, PRKCB, PRKG1, PRND, PRR29, PRR5L, PRRG3, PRRT1, PRRX1, PRSS35, PRX, PTCH2, PTGDS, PTGER3, PTGIR, PTGIS, PTGS1, PTH1R, PTHLH, PTPN5, PTPRB, PTPRC, PTPRM, PURG, PYGM, RAB31, RADIL, RAI2, RAMP2, RAMP3, RAPGEF1, RAPGEF4, RARA, RASA3, RASD2, RASGRP2, RASGRP3, RASGRP4, RASIP1, RASL12, RASSF2, RASSF5, RBMS2, RBMS3, RBP5, RBPMS, RCAN1, RCBTB2, RECK, RELL1, REM1, RERG, RERGL, RFTN1, RFTN2, RGL1, RGMA, RGS13, RGS18, RGS9, RHOB, RILPL2, RNASE1, RNF122, ROBO1, ROBO2, ROBO4, RSPO1, RSPO3, RUNDC3B, RUNX1T1, RUSC2, S1PR1, S1PR3, SAMD14, SCARA3, SCARF1, SCN2B, SCN4B, SCN7A, SCRG1, SDC3, SEC14L1, SELE, SELP, SEMA3G, SEMA5A, SEMA6B, SEMA6D, SERPING1, SFRP1, SFXN3, SGCA, SGCD, SGIP1, SH2B3, SH2D3C, SH3BP5, SH3PXD2A, SH3RF3, SHE, SHROOM4, SIGLEC6, SIRPB2, SKI, SLC10A6, SLC12A4, SLC24A3, SLC24A4, SLC2A3, SLC6A1, SLC8A1, SLC8A3, SLC9A9, SLCO1C1, SLCO2A1, SLCO3A1, SLIT2, SLIT3, SMAD7, SMIM10, SMOC2, SMTN, SNAI2, SNCAIP, SNED1, SNX20, SOD3, SORBS3, SORCS2, SOX17, SOX18, SOX7, SPARC, SPARCL1, SPN, SPNS2, SPOCK2, SPRED1, SPRY4, SRGN, SRL, SRPX, SSC5D, SSTR2, ST3GAL2, ST6GALNAC3, ST8SIA4, STAB1, STARD8, STAT4, STAT5B, STEAP4, STING1, STK32B, STOM, STX11, SULF1, SUSD2, SUSD6, SV2A, SWAP70, SYDE1, SYN3, SYNE3, SYNM, SYNPO, SYNPO2, SYPL2, SYT11, SYT15, TACR1, TAGLN, TAL1, TAMALIN, TBX2, TBXA2R, TCF21, TCF4, TCF7L1, TCN2, TDRD10, TECPR2, TESPA1, TFPI, TGFB1I1, TGFB3, TGFBR2, THBD, THBS1, THSD1, THSD7B, TIE1, TIMP2, TIMP3, TIMP4, TINAGL1, TIPE1, TIPE3, TLL1, TLR4, TM4SF18, TM6SF1, TMEM109, TMEM119, TMEM132C, TMEM132E, TMEM200A, TMEM200C, TMEM204, TMEM233, TMEM47, TMEM71, TMEM88, TMOD2, TMTC1, TNC, TNFSF8, TNN, TNS2, TPSAB1, TRANK1, TRIL, TRPC4, TSPAN18, TSPAN2, TTC28, TWIST2, UACA, UNC5B, UNC5C, USHBP1, VASH1, VCAM1, VCL, VEGFC, VENTX, VIM, VIP, VSTM4, VWF, WFDC1, WIPF1, WNT9B, WSCD1, WSCD2, WWC3, XPNPEP2, XYLT1, ZBTB4, ZBTB46, ZCCHC24, ZEB1, ZFP36, ZFPM2, ZNF154, ZNF366, ZNF423, ZNF521, ZNF831, ZNF835

Column: pone.0249558.s006.xlsx-T-cell_relation-Gene
Genes (42): BMP4, CAV1, CCL2, CCR7, CD28, CD40LG, CLEC4F, CLEC4G, CXCL12, DLL4, DOCK2, EFNB1, EGR3, FGL2, FLT3, FYN, GLI3, GSN, IGF2, IKZF1, IL7R, ITGAM, ITPKB, JAG2, LEPR, LRRC32, MSN, PDCD1LG2, PDE5A, PRDM1, PTPRC, RARA, SMAD7, SOX13, SPN, STAT5B, STX11, TESPA1, TGFBR2, TNFSF8, VCAM1, ZEB1
